Gene lists read by software from the paper's tables and supplementary files (Rummagene). Names were converted to human gene symbols, whatever the organism studied; row order is not kept.

Genes (17): CDKN1A, CPT1A, EGFR, EIF4EBP1, ERBB2, FGF2, FKBP8, ITPR2, MAPKAP1, MECP2, MRO, PDGFRA, PIK3CB, PREX2, RALA, SLC1A4, TLR4
Column: 41467_2021_26131_MOESM4_ESM.xlsx-Figure4d-list_of_enriched_genes

Paper: PMC8526836
